Gene lists read by software from the paper's tables and supplementary files (Rummagene). Names were converted to human gene symbols, whatever the organism studied; row order is not kept.

Genes (8): AARS2 ABCD1 ARSA CLCN2 CYP27A1 EIF2B5 GBE1 GFAP
Column: cimb-46-00262.nxml-Table_3-Gene

Paper: PMC11120026
